Paper: PMC11182159
Source: Rummagene, which extracts columns of genes from supplementary tables. Genes are given as human symbols even where the study used another organism, and not in the table's order.

Column: fopht-02-916887.nxml-Table_1-Gene
Genes (51): AGBL1 AIM2 CCR1 CD40 CDH15 CIITA CMIP CPLX1 CPVL ERAP1 FCGR3A FCRL3 FUT2 GART IFI16 IFNGR1 IL10 IL10RA IL12A IL23R IL27 IL37 IRF8 KLF4 KLRC4 LACC1 MEFV MICA MIS18A MTHFD1L NOD1 PDGFRL PRDM1 PSORS1C1 RHOH RIPK2 RPS6KA4 STAT3 STAT4 TFCP2L1 TGFBR3 TNFAIP3 TNFSF15 TNFSF4 TNFSF8 TRAF5 UBAC2 UBASH3B UTS2 VAMP1 ZMIZ1

Column: fopht-02-916887.nxml-Table_2-Gene
Genes (7): C3 C4A C5 FAS IL17F IL23A TLR7

Column: fopht-02-916887.nxml-Table_3-Gene
Genes (11): CD40 CTLA4 ERAP1 IL10 IL17A IL23R IL27 JAK1 MIF MVK PTPN2
